Paper: PMC11844006
Source: Rummagene, which extracts columns of genes from supplementary tables. Genes are given as human symbols even where the study used another organism, and not in the table's order.

Column: 12864_2025_11362_MOESM1_ESM.xlsx-Supplementary_Table_S2-Table_S2_Significant_associations_of_transcript_expression_with_SNP_and_methylation_interaction; 12864_2025_11362_MOESM1_ESM.xlsx-Supplementary_Table_S2-Unnamed_1; 12864_2025_11362_MOESM1_ESM.xlsx-Supplementary_Table_S8-Table_S8_Significant_associations_of_transcript_expression_with_SNP_and_methylation_interaction_not_adjusting_for_sex_and_age; 12864_2025_11362_MOESM1_ESM.xlsx-Supplementary_Table_S8-Unnamed_1; 12864_2025_11362_MOESM1_ESM.xlsx-Supplementary_Table_S9-Unnamed_1
Genes (53): ATP5MC2, BAZ1B, BLOC1S2, C2orf42, CBLN3, CCHCR1, CEP152, CES1, DDX17, DPM2, FXYD6, GLI2, GSTM2, GTF2H4, H2AZ2, HLA-A, HLA-B, HLA-C, HLA-DMA, HLA-DPA1, HLA-DQB1, HLA-DRB1, HLA-DRB5, HOPX, IL1RAP, LIMS2, LPCAT4, MACROD2, MCPH1, MORF4L1, MTRFR, NKD2, NLRC5, OSBPL3, P2RX7, PDIA2, PDIK1L, PHOSPHO2, PNPLA2, POLR1H, PSCA, REPS1, RTEL1, SHANK1, SPACA6, TARBP2, TFCP2, TGIF1, THNSL2, TRAF6, UPK1A, ZCCHC9, ZNF532

Column: 12864_2025_11362_MOESM1_ESM.xlsx-Supplementary_Table_S5-Table_S5_Genes_associated_with_HLA-DPA1_ENST00000419277_transcript_expression
Genes (857): ABCA8, ABCC9, ABCE1, ABHD18, ABI3, ACOT9, ACP3, ACSL5, ADA2, ADAM10, ADAM15, ADAM28, ADAMTS1, ADAMTS4, ADAMTS9, ADGRD1, ADGRE2, ADGRF5, ADGRG1, ADORA3, AEBP1, AGFG1, AGTRAP, AHCYL1, AIF1, AIG1, AIM2, AKT2, ALDH1L1, ALG9, ALOX5, ALOX5AP, ALPK1, ALPL, ANGPT2, ANK2, ANKRD22, ANKRD44, ANOS1, ANXA1, ANXA2, AP1G2, AP2B1, APBB1IP, APLNR, APOBEC3G, APOC1, APOC2, APOL1, AQP1, AQP3, AQP4, ARHGAP15, ARHGAP25, ARHGAP27, ARHGAP30, ARHGAP4, ARHGAP45, ARHGAP9, ARHGDIB, ARL11, ARPC1B, ARPC2, ARPP21, ARSB, ASAP3, ASCC1, ASPH, ATF3, ATF5, ATL3, ATM, ATP11A, ATP6AP2, ATP7A, ATP8B4, AXL, AZIN1, B2M, BAG3, BATF, BBOX1, BCL2A1, BCL6, BCOR, BEST1, BGN, BHLHE41, BLNK, BORCS8, BRPF1, BTG2, BTK, BTN2A2, C1QA, C1QB, C1QC, C1S, C1orf162, C1orf87, C2, C3, C3AR1, C4A, C4B, C5AR1, C7, C9orf72, CALCOCO2, CALD1, CALU, CAMK2D, CANT1, CAPZA2, CASP1, CASP4, CASP7, CCDC50, CCDC82, CCL2, CCN1, CCNL1, CCNT2, CCR1, CCR5, CCR7, CCT5, CCT6A, CD163, CD180, CD1D, CD274, CD300A, CD300C, CD300E, CD33, CD37, CD44, CD48, CD53, CD55, CD68, CD69, CD74, CD86, CD93, CD99, CDCP1, CDK2, CDKN1A, CEMIP2, CEP55, CEP95, CFB, CFH, CFI, CFLAR, CH25H, CHI3L1, CHI3L2, CHL1, CIITA, CIMAP1B, CISH, CLEC2B, CLEC4A, CLEC5A, CLEC7A, CLEC9A, CLIC1, CLU, CMIP, CMTM7, CNEP1R1, CNKSR3, CNN3, COL4A1, COLGALT2, COQ6, CP, CPVL, CREB3L2, CREM, CRLS1, CRYAB, CSDE1, CSF1R, CSF2RA, CSF2RB, CSF3R, CSTA, CSTPP1, CTSB, CTSC, CTSS, CX3CR1, CXCL10, CXCL11, CXCL16, CXCL2, CXCL3, CXCL5, CXCL8, CXCL9, CYB5B, CYBA, CYBB, CYP4F11, CYTH4, CYTIP, CYTL1, DAPP1, DAZAP2, DDX1, DDX5, DDX60L, DEF6, DENND1C, DENND2D, DENND4A, DEPP1, DHRS9, DNAJA4, DNAJB6, DNMT1, DOCK2, DOCK8, DPY19L3, DPYSL2, DROSHA, DSC2, DTNA, DTWD2, EBI3, ECSCR, EDNRA, EFEMP1, EIF1, EIF4E, ELL2, ELMO2, ELOVL7, EMP1, ENO1, ENPEP, EPB41L2, EPC1, EPS8, EPS8L2, ERG, ERRFI1, ETV5, EVI2B, F13A1, F3, FABP5, FAM20A, FAM20C, FBLIM1, FBLN5, FBP1, FCER1G, FCGR1A, FCGR2A, FCGR2B, FCGR2C, FCGR3A, FCN1, FERMT3, FGD2, FGFR3, FGL2, FLNA, FMR1, FN1, FOLR2, FOS, FOSL1, FPR1, FPR3, FUBP1, FYB1, G6PD, GAB3, GABRE, GADD45A, GADD45B, GALR1, GANAB, GAPT, GBP1, GBP2, GBP3, GCH1, GDI2, GEM, GFAP, GLIPR2, GLUL, GMFG, GMPR2, GMPS, GNLY, GNPDA1, GPN1, GPR160, GPR183, GPR34, GPR65, GPR84, GPRC5A, GRAMD2A, H1-3, H2AC18, H2AC8, H2BC18, H2BC5, H3-3B, HACE1, HAMP, HAPLN3, HCK, HCLS1, HCST, HERPUD1, HGF, HIF1A, HILPDA, HK2, HK3, HLA-B, HLA-DMA, HLA-DMB, HLA-DOA, HLA-DPB1, HLA-DQA1, HLA-DQA2, HLA-DQB1, HLA-DRA, HLA-DRB1, HLA-DRB5, HLA-F, HM13, HMGCS1, HMOX1, HOXB7, HPGDS, HPS3, HSP90AA1, HSPA1A, HSPA1B, HSPA6, HSPA8, HSPB1, HSPE1, ICAM1, IER3, IFI16, IFI30, IFITM1, IFITM2, IGSF6, IKZF1, IL10, IL10RA, IL16, IL18, IL18BP, IL1A, IL1B, IL1R1, IL1RAP, IL1RN, IL33, IL33R, IL4I1, IL4R, IL6, INSIG1, IQGAP1, IRF1, IRF5, IRF8, ITGAL, ITGAM, ITGAX, ITGB1, ITGB2, ITGB3, JAK3, KCNE3, KCTD10, KDSR, KIFC1, KLHL24, KLHL6, KSR1, KYNU, LAIR1, LAP3, LAPTM5, LAT2, LCP1, LCP2, LDHA, LDLR, LEPROT, LGALS3, LGALS9, LIF, LILRA1, LILRA2, LILRA6, LILRB1, LILRB2, LILRB3, LILRB4, LIMK1, LIMK2, LIPG, LITAF, LOXL3, LPAR2, LPAR4, LPAR5, LPAR6, LPCAT2, LRG1, LRIG2, LRP10, LRRC25, LRRC3B, LSP1, LST1, LY86, LY96, LYL1, LYN, LYVE1, LYZ, MACROH2A1, MAP3K7, MAP3K8, MAP4K3, MAPK1IP1L, MAPRE2, MARCHF3, MARCO, MATN2, MBNL1, MCAM, MCF2L, MCMBP, MCUB, MECOM, MED13L, MEGF11, MEP1A, MERTK, METTL21A, MFN1, MGAT1, MGP, MGST1, MICB, MKI67, MLKL, MMRN1, MNDA, MPEG1, MPHOSPH9, MPZL2, MS4A4A, MS4A4E, MS4A6A, MS4A7, MSR1, MTHFD2, MTMR10, MVP, MX2, MYC, MYD88, MYO1G, MYO6, MYOF, NAA50, NABP1, NAGA, NAIP, NAMPT, NCF1, NCF2, NCF4, NCKAP1, NCKAP1L, NDUFS1, NEDD4, NFKB2, NFKBIZ, NIBAN1, NID1, NLRC5, NOD2, NPC1, NPEPPS, NRCAM, NREP, NSMAF, NUP98, NXF3, NXN, OAS1, OAS2, OLR1, ORMDL2, OSM, OSMR, P2RY12, P2RY6, P2RY8, PABPC1, PAFAH1B1, PALM2AKAP2, PAM, PAQR3, PARP14, PARP9, PARVG, PASK, PCBP3, PDCD2, PDE10A, PDE4B, PDE4DIP, PDE5A, PDLIM1, PDPN, PEX2, PFKFB3, PGD, PGK1, PGM2, PI15, PICALM, PIGN, PIK3AP1, PIK3CG, PIK3R5, PIP5K1A, PIRT, PLA1A, PLA2G4A, PLA2G7, PLAAT4, PLAC8, PLAUR, PLBD1, PLCB1, PLCB2, PLCE1, PLD4, PLEC, PLEK, PLOD2, PLPP4, PLSCR1, PLSCR4, PML, PMPCA, PNP, PNPLA8, PNPT1, PNRC1, POC1B, PODXL, POLB, PPIP5K2, PPP4R3A, PRDX1, PROS1, PRRC2C, PRRX1, PSD4, PSTPIP2, PTBP3, PTDSS1, PTGER1, PTGER4, PTGS2, PTPA, PTPN2, PTPN6, PTPRC, PTPRG, PTPRZ1, PTX3, PYGL, QRICH1, RAB11A, RAB27A, RAB29, RAB34, RAB38, RAC2, RASAL3, RB1, RBBP4, RBM11, RBM47, RBMS1, RCAN1, RELA, RELB, RELL1, RGS1, RGS10, RGS18, RGS2, RGS20, RHBDF2, RHOBTB3, RHOH, RIGI, RIPK3, RNASE2, RNASE3, RNASE4, RNASE6, RNASET2, RND3, RNF122, RNFT1, ROBO1, RPL21, RPL7, RPS24, RPS6KA1, RRP1, RSBN1, RUNX1, RUSF1, RYR1, S100A10, S100A11, S100A12, S100A3, S100A8, S100A9, SAMSN1, SAP30BP, SASH3, SAT1, SATB1, SBNO2, SCARA3, SCG3, SCIN, SCML1, SDC2, SEC11C, SEC14L1, SEC24B, SEC24D, SEC61G, SECTM1, SELENBP1, SELL, SEPTIN6, SEPTIN9, SERPINA1, SERPINA3, SERPING1, SERPINH1, SFN, SGK1, SH3GLB1, SH3TC1, SHISA3, SHMT2, SHOC2, SHROOM4, SIGLEC1, SIGLEC10, SIGLEC14, SIGLEC9, SIRPB1, SIRPB2, SLA, SLAMF8, SLC11A1, SLC11A2, SLC16A12, SLC16A3, SLC16A4, SLC17A9, SLC1A3, SLC1A5, SLC25A25, SLC25A32, SLC2A3, SLC2A5, SLC33A1, SLC35A5, SLC39A14, SLC39A9, SLC43A3, SLC5A6, SLC66A3, SLC7A2, SMAD4, SMC5, SMURF2, SNRPA1, SNX20, SNX6, SOCS3, SOD2, SPARC, SPHK1, SPI1, SPN, SPP1, SPTLC3, SRGN, SRPX, SRSF7, SS18, SSR1, SSR3, ST6GAL1, ST6GALNAC2, ST8SIA1, STAB1, STAT2, STAT3, STAT5A, STC1, STEAP3, STK38L, STOM, STRADA, STT3A, STX11, STX16, STXBP2, SUCNR1, SULT1B1, SUSD3, SUSD6, SYNE1, SYNPR, SYT1, TAGAP, TAP1, TBCK, TBXAS1, TEAD4, TECR, TENT2, TENT4A, TEP1, TFEC, TGFBI, TGIF1, TGM2, THBD, THBS1, THEMIS2, TIMP1, TIPARP, TKTL1, TLCD5, TLR2, TLR5, TLR7, TLR8, TMBIM1, TMBIM4, TMC8, TMED10, TMEM119, TMEM144, TMEM168, TMEM176B, TMEM220, TMEM238L, TMEM255A, TMEM273, TMIGD3, TMPRSS3, TNC, TNF, TNFAIP2, TNFAIP3, TNFAIP8, TNFRSF10C, TNFRSF11B, TNFRSF12A, TNFRSF1A, TNFRSF1B, TNFRSF8, TNFSF8, TOP2A, TP53BP2, TPM3, TRAF3IP2, TRAF3IP3, TRAPPC12, TREM2, TREML1, TRIM22, TRIM34, TRIP12, TRPM7, TSPAN31, TTLL4, TTYH1, TUBA1C, TUBB3, TUBGCP4, TYMP, TYROBP, TYW5, UBALD1, UBD, UBE2D1, UBE2I, UBQLN1, UCP2, UMAD1, VAMP8, VAV1, VCAM1, VCL, VENTX, VIM, VMP1, VNN1, VSIG4, VWA5A, WARS1, WAS, WDFY4, WIPF1, WLS, WWTR1, XRN1, YBX3, YOD1, ZBED1, ZC3HAV1, ZFAND6, ZFP36, ZNF280D, ZNF507, ZNF555
